Source: Rummagene, which extracts columns of genes from supplementary tables. Genes are given as human symbols even where the study used another organism, and not in the table's order.

Genes (16): CAT ATM GUCY2C GLYAT GCA GAA CGA GLS GCG QPCT SERPINA1 UGT8 GGCT TGM2 TSHZ1 AGA
Column: 681.nxml--Codon
Caption: three G-ending codons, are preferred in D. pseudoobscura. All A-and T-ending codons are unpreferred (**Table 1**)  Codon preference scoresGCCGCGGCTGCACGCCGGCGTAGGCGAAGAAACAATGACGATTGCTGTCAGCAAGAGGAAGGCGGGGGTGGACACCATATCATTATA

Paper: PMC4059240
